Paper: PMC8483246
Source: Rummagene, which extracts columns of genes from supplementary tables. Genes are given as human symbols even where the study used another organism, and not in the table's order.

Column: Table_1.docx-2-Table_3_Eight_items_were_eliminated_from_the_subscales_that_aimed_to_assess_Consistency_and_Flexibility_to_increase_Cronbach_s_alpha_to_its_maximum_1
Caption: seven for Consistency and six for Self/Others Ratio. The complete questionnaire is provided in **Appendix A**  Click here for additional data file
Genes (6): C5 MAMLD1 C3 F10 C7 F7

Column: Table_1.docx-7-Table_7_Study_2_Structure_matrix_from_Confirmatory_Factor_Analysis
Caption: seven for Consistency and six for Self/Others Ratio. The complete questionnaire is provided in **Appendix A**  Click here for additional data file
Genes (5): C6 F8 F9 C2 C4A
